Paper: PMC9906285
Source: Rummagene, which extracts columns of genes from supplementary tables. Genes are given as human symbols even where the study used another organism, and not in the table's order.

Column: main.nxml--Gene
Caption: al., 2022 [R]. Examples of genes associated with adverse drug effects are shown in **Table 3**  Examples of genes in which genetic polymorphisms lead to increased risk of drug-induced adverse reactionsCYP2D6TPMTDPYDSLCO1B1CYP2C9CYP2C19UGT1A1
Genes (7): SLCO1B1, CYP2C19, UGT1A1, TPMT, DPYD, CYP2D6, CYP2C9
